Paper: PMC9531629
Gene lists read by software from the paper's tables and supplementary files (Rummagene). Names were converted to human gene symbols, whatever the organism studied; row order is not kept.

Column: 40291_2022_Article_617.nxml--5_Fusion_partner
Caption: Of 1,687 samples analyzed, 1**2**  NTRK fusion-positive patient demographicsTPM3IRF2BP2LMNAAFAP1aAFAP1GFOD1ERC1SQSTM1ETV6SPECC1L
Genes (9): AFAP1, ERC1, ETV6, GFOD1, IRF2BP2, LMNA, SPECC1L, SQSTM1, TPM3
